Source: Rummagene, which extracts columns of genes from supplementary tables. Genes are given as human symbols even where the study used another organism, and not in the table's order.

Genes (370): ABHD2 ACOT8 ACSM4 ACTA1 ACTG1 ACVR2B ACVRL1 ADAM19 ADAMTSL5 ADAR ADARB2 ADCY5 ADCY9 ADCYAP1 ADD1 ADD3 ADGRG2 ADH4 ADH5 ADORA1 ADRA1A ADRA2A ADRA2B AGER AGPAT5 AGT AIFM2 AK4 ALAD ALDH1A1 ALDOA ALK ALKBH1 ALS2 ALX3 AMELX AMN ANAPC4 ANGPT2 ANGPTL2 ANXA2 ANXA4 ANXA9 AP1G2 APOA2 APOC1 APOE AQP5 ARRB1 ATF4 ATP1A1 ATP5MC1 ATP6V0E1 ATP6V1A ATP6V1B1 ATP6V1E1 ATP7A B3GALT1 BARX2 BAX BBC3 BCL2L1 BCL9 BEX3 BEX4 BMP2 BMP7 BMPER BMPR1B BTG2 BTRC BUB1B CA12 CAMK2G CAMKK2 CCDC33 CCL20 CCL5 CCNE1 CD3E CDH2 CDH23 CDH4 CDH6 CDK20 CDK4 CDK6 CDK7 CEBPB CENPA CER1 CETN2 CFI CFLAR CFTR CHADL CHCHD10 CHRD CIDEA CKS2 CLDN10 CLDN11 CLDN6 CLDN7 CLIP1 CLPS CLTB CLU CNMD CNTN6 COL1A1 COL1A2 COL5A1 COL9A2 CRB2 CRIP2 CRISPLD2 CRK CSF2RB CSGALNACT1 CSN2 CSNK1A1 CST3 CTBP1 CTNNB1 CTSL CTSS CXCL10 CYP1B1 DAB2 DCC DCTN2 DGAT1 DHCR7 DKC1 DLL1 DLL4 DPEP3 DPPA5 DRAP1 DROSHA DSP E2F4 E2F5 ECH1 EDN1 EFEMP1 EGLN1 EIF3A EIF3E EIF4A1 EIF4B ELF5 ELK3 EMB EP300 EPAS1 EPCAM EPHA1 ERV3-1 ESR2 ETF1 F10 FABP3 FABP5 FAS FBL FCGR1A FCGR2B FEN1 FGB FGF1 FGF17 FGF19 FGF9 FGL1 FKBP2 FKBP6 FLI1 FLT1 FN1 FOXF1 FOXO1 FOXP1 FST FTH1 FXYD2 GATA2 GCLC GDE1 GDPD3 GJA1 GPC3 GSDMA GSK3B GSTA3 GSTA4 GYPB GZMA H1-3 H2AZ1 HES1 HEXB HIF1A HIF1AN HMBS HRAS HSD17B3 HSD17B4 HSP90B1 HSPA1B HSPA2 IFI16 IFI35 IFITM1 IFNB1 IFNGR1 IFRD1 IGF1R IGFBP7 IL19 ILK INHBA INMT IRF2 ITGA2B ITGA5 ITGB7 JAK2 JAML KLF1 KLF5 KRT17 KRT4 LAMA1 LAMC1 LGALS4 LRRC58 LY6D MAGI2 MAP2K6 MKRN1 MMP16 MNS1 MRPL23 MTOR MYBL2 MYL1 MYL2 MZB1 NDC80 NFE2L3 NHP2 NKX3-1 NNAT NOG NOP53 NPM3 NR1D1 NTSR2 NUP50 P2RY4 PARD6A PARP1 PARVA PAX6 PBX1 PCBD1 PCSK1 PCSK1N PDE6B PDGFA PDPK1 PEBP1 PERP PES1 PFKFB3 PFKP PGK1 PHC2 PIAS3 PIM2 PKHD1 PLAC8 PLCB1 POLR2J POSTN PPM1A PPP1R1B PRKAR2B PRTN3 PSCA PSIP1 PSMA1 PSMA8 PSMD14 PSME4 PTK2 PTK7 RAB5IF RAF1 RARB RBP4 RGS1 RIIAD1 RPL13A S100A11 SAMD5 SCG2 SDC4 SERPINE1 SERPINH1 SFRP1 SFRP2 SFRP4 SIN3B SIX1 SLIT2 SMAD2 SMAD4 SMURF1 SNRPA1 SOCS5 SOX4 SOX9 SPARC SPINK8 SPP1 SPRR1A STAG2 STAG3 STAT5A STC1 STX2 TAF9 TAGLN TCIRG1 TEAD2 TEX12 TGFBR1 TINF2 TJP1 TMEM213 TNFAIP3 TNFRSF4 TNNC2 TNNT1 TNP1 TP53 TRAF2 TRRAP TSPAN8 TST TTC3 TUBA1A TUBB4B TUBG2 UPK3A UQCRC1 UQCRQ USP18 VCAM1 VEGFA WDR89 WFDC2 WNT3A WNT5A WNT7A YWHAZ ZNHIT3
Column: pnas.2322203121.sd15.xlsx-Sheet1-IGF1

Genes (364): AACS ABCC1 ABCD2 ABLIM1 ACAP1 ACOX1 ACSBG1 ACSS3 ACTN1 ACVRL1 ADAM15 ADAM2 ADAMTS9 ADCY2 ADCY4 ADCY6 ADCY9 ADD3 ADM ADORA2A ADRA2A ADRB1 AGBL4 AGRN AIF1 AK4 AKR1A1 AKR1D1 ALAD ALCAM ALOX5AP ALPL AMD1 AMHR2 AMOT AMPD2 ANO1 ANTXR2 ANXA1 ANXA10 ANXA3 AP2S1 APAF1 APH1A APLNR APLP2 APOA1 APOB AQP1 AQP8 AR ARF6 ARL4D ARRB2 ATAD3B ATM ATP1A1 ATP6V0A4 ATP6V0B ATP6V0D2 ATP6V0E1 ATP6V1A AXIN2 B2M BACE2 BCAR1 BIN3 BIRC3 BIRC5 BMPR2 BSG BTRC BUB1B C1QC CA2 CAMK2A CASP8 CAT CBX1 CCL4 CCN1 CCND1 CD164 CD3D CD3G CD80 CDC26 CDC7 CDH1 CDH4 CDH7 CDK2 CDKN1A CDKN2C CENPA CETN2 CFTR CHAC1 CHCHD10 CHL1 CHRDL1 CIDEC CKAP4 CLCNKB CLDN19 CLDN6 CLTC COL11A1 COL12A1 COL15A1 COL1A1 COL5A2 COMP COPB1 COX6A2 CPM CRIPTO CRKL CSK CSN3 CSNK2B CTBP2 CTDSPL CTSB CTSG CXCL14 CYP1A1 CYP2J2 DAAM1 DAB2 DAD1 DCLRE1B DCN DEPTOR DLL1 DLL4 DNA2 DNM1 DPY30 DRC12 DVL3 DYNLL2 E2F5 ECI2 EEF2K EGF EGR1 EIF2S1 EIF4A2 EIF4E EIF4G3 ELF5 ELOC ENO2 EP300 EPHX2 EPO ERH ERO1A ETV4 F3 FABP4 FABP5 FABP9 FAM20A FDX1 FGF10 FGF18 FGF2 FGF3 FILIP1L FLT1 FN1 FOXH1 FOXJ1 FSTL3 FUCA1 FUT9 FXYD3 FXYD6 FZD5 GBP2 GJA3 GLB1L3 GRB2 GSDMA GSTA2 GSTA4 GSTM2 H2AC13 H2AJ HEXB HHEX HMGB2 HMGB3 HMGN1 HMGN2 HNF4A HNRNPA1 HOXA1 HOXB13 HOXD9 HSD11B1 HSPA1A IAPP ID2 IER2 IFITM3 IFRD1 IGF1 IGFBP4 IL1A IL6 IRF6 IRF7 ITGA2B ITGB1 ITM2B JAK1 JAML JARID2 JMY JUN KCNE2 KCTD14 KDR KIF2C KRT18 KRT8 LAMA2 LDHB LEF1 LGALS1 LGALS2 LHB LMNA LMO2 LPL LTF LY6G6C LYPD8 MAD2L1 MAGI2 MAPK9 MATN4 MCM2 MDK MESP1 MGARP MGP MMP14 MMP7 MRAS MRGPRG MYH3 NAP1L5 NCOA2 NDUFA9 NECTIN1 NKX2-5 NKX6-1 NLRP10 NME1 NODAL NPPA NR1I4 NR2F1 NUMA1 NUP42 OCLN PALM2AKAP2 PALS1 PAX2 PAX3 PBX1 PDGFA PDZK1 PGLYRP1 PKD2 PLAU PLG PLIN2 PLK4 POLA2 POLR2F POLR2H PPT2 PRKCZ PSMA2 PSMD14 PSME4 PTGS2 PTPN1 PTPRU RAF1 RAN RARB RFC2 RHEB RHOA RNASE6 RPS27A RPSA RTN1 RUVBL1 RUVBL2 S100A11 S100A8 SERPINA6 SERPINE1 SFRP1 SIDT1 SLC12A2 SLC16A2 SLC1A3 SLC2A2 SLC2A3 SLC34A2 SLC39A8 SLC7A5 SMAD3 SMC1B SOCS1 SOCS3 SOX2 SPARC SQLE STAG2 STMN2 STUB1 SYP TACSTD2 TEAD4 TES TFB2M THY1 TIMP1 TMPRSS2 TNF TNN TNNI2 TOB1 TOX TPM1 TRIM28 TRIM33 TSPAN8 TTR TUBA1A TUBB4A TUBGCP3 TYK2 UNC5B VAMP5 VGLL1 VHL VRTN VTN WEE1 WFDC2 WFDC3 WWTR1 XBP1 XTBD1
Column: pnas.2322203121.sd15.xlsx-Sheet1-CDK1

Genes (374): ABCA12 ABCD2 ACOT7 ACSBG1 ACSL1 ACSM3 ACTL7B ACTN4 ACVRL1 ADAM17 ADAR ADCY6 ADCY7 ADCY8 ADCYAP1R1 ADD3 ADGRV1 ADORA3 ADRA1A ADRB1 ADRB3 ADTRP AGR3 AHNAK AJUBA AKT1 ALAS1 ALAS2 ALDH1A2 ALDOB ALDOC ALX1 AMBP AMD1 AMHR2 AMN AMOT ANAPC10 ANAPC2 ANAPC5 ANGPTL4 ANO4 ANXA3 ANXA4 ANXA9 AOC2 APELA APH1B APOA1 APOB APOM APPBP2 AQP5 ARHGAP40 ARRDC4 ARTN ASS1 ATF3 ATP2A1 ATP4B ATP5F1B ATP6V0B ATP6V0E1 ATP6V1A ATP6V1B1 BAX BEX4 BLVRB BMPER BNIP3L BSPRY C1QB C1R CA2 CA4 CALB1 CAPZA2 CASP8 CBFA2T3 CBX1 CCL22 CCNB1 CCND1 CCND2 CCND3 CCNE1 CCNG1 CD28 CD3G CD44 CD81 CDC20 CDC26 CDH8 CDK4 CDK7 CDKN1B CDKN1C CDKN2A CDX2 CEBPB CEMIP CER1 CFDP1 CHCHD10 CITED2 CKM CLDN14 CLDN6 CLDN9 COL17A1 COL1A2 COL3A1 COL4A2 COL4A6 COL6A3 COL7A1 COX6A1 COXFA4L3 CPT2 CREB1 CREB3L4 CREBBP CTDSP1 CTDSPL2 CTSC CTSL CUBN CYB561 CYBB CYP27A1 CYSTM1 DACT2 DAPL1 DBI DCN DCTN2 DDAH1 DLK1 DLL1 DLL3 DNER DNM2 DNMT1 DPPA4 DTYMK E2F4 EGFL7 EHHADH EIF4E EIF4EBP1 EMB ENG ETV4 EXOSC5 EXOSC9 EYA1 FECH FEN1 FGF17 FGF19 FGF20 FLI1 FMOD FOSL1 FOXA1 FOXI2 FRAT2 FRMPD4 FST FTL FUT9 FZD1 FZD7 GADD45A GALC GAPDH GATA2 GATA3 GBP2 GDE1 GJA4 GJB4 GKN2 GPC3 GPR19 GPX3 GPX4 GRK3 GSDMA GSK3B GSTA4 GSTM2 GSTP1 H2AC4 H2AZ1 HDAC1 HDLBP HEXB HIF1A HIF3A HMGB3 HMGCS1 HOXB7 HSPA1A HSPE1 IER3 IFIT2 IFNGR1 IGF1 IGFBP2 IGSF1 IL1B IL21R IL2RB IL6 ILF3 IRF7 ITGA7 ITGAD ITGAE ITGB3 ITGB4 JAM2 KNG1 KNOP1 KPNA1 KRT15 KRT18 KRT19 KRT7 KRT79 KRT8 LAMP2 LAPTM4B LCK LDHB LIG1 LMTK1 LY6D MAP2K5 MARCKS MDM2 MEST MGARP MIF MOBP MORF4L2 MUCL3 MYL11 MYL2 MYL6 MYO9B NAA10 NAP1L1 NDRG1 NDUFA11 NDUFS4 NFE2L3 NLGN1 NNAT NODAL NPM3 NTF3 NUDC NUPR1 OLAH P2RY6 P4HB PAK6 PARD3 PAX9 PDE6C PGM2 PGRMC1 PIAS3 PKP1 PLIN2 PLK4 PLN PLOD2 POLR2C POMC POU5F1 PPARG PPM1A PPP1R1A PPP3CC PRKCA PSAP PSEN2 PSMA1 PSMA3 PSMA8 PSME4 PTGDS PTP4A1 PTPN1 PTPN2 RAC1 RACK1 RAF1 RB1 RESP18 RHD RIGI RIPK1 RPTOR RSAD2 RUNX1T1 RUVBL2 SCG5 SDC1 SDCCAG8 SELENOH SERPINB5 SERPING1 SFMBT2 SFN SHC1 SKIL SLC12A2 SLC1A2 SLC2A2 SLC2A3 SLC5A4 SMAD2 SMAD4 SMS SNRPN SOX9 SP1 SPARCL1 SRC SRSF2 STAT3 STAT4 STMN1 STMN3 SYBU SYCE2 TAF12 TBC1D9B TBXT TEAD2 TGFBR1 TJP3 TMEM126A TMEM212 TNFRSF9 TNFSF10 TNP2 TPM1 TPSAB1 TRADD TSPAN1 TSPAN8 TUBG1 TXNDC5 TYK2 UCHL1 UNC5C USP18 UTF1 VEGFA VIM WFDC2 WIF1 WNT1 WWTR1 XIAP ZFP42 ZNF695 ZWINT
Column: pnas.2322203121.sd15.xlsx-Sheet1-GADD45B

Genes (372): AAAS ABCB10 ABCC8 ABHD3 ABRACL ACSBG1 ACSL3 ACSL4 ACSM1 ACTA2 ACTN4 ADAM15 ADAMTS13 ADCY4 ADCY8 ADCYAP1 ADGRG1 ADH1C ADRA1A ADRA2A ADRB3 AEN AFAP1L2 AGGF1 AHR AKT1 ALDH1A1 ALDH2 ALDH3A2 ALOX15 ALPK2 AMHR2 AMPD3 AMZ1 ANAPC4 ANAPC7 ANGPT1 ANGPTL1 ANXA2 ANXA5 AP2A1 AP2B1 APBB1IP APC APEX1 APOA1 APP AQP1 AQP5 ARHGAP18 ARHGAP6 ARHGDIB ARIH2 ARNT ARPC1B ATF4 ATM ATP1B1 ATP2A2 ATP2B3 ATP5F1C ATP6V0B ATP6V1A ATP6V1G3 AURKB AZGP1 B3GALNT2 BASP1 BEST1 BEX1 BEX3 BIRC2 BIRC3 BIRC5 BMP10 BSPH1 BTG2 CA4 CACNA2D1 CALD1 CAMK2B CAPNS1 CAV1 CCND2 CCND3 CCR7 CCT8 CD36 CD74 CD80 CD81 CD83 CD86 CDH16 CDH3 CDH9 CDKN1A CDKN2A CEACAM5 CELSR2 CENPN CETN2 CFB CFLAR CHCHD10 CHRDL1 CIMAP3 CLDN14 CLDN15 CLDN4 CLDN7 CNTRL COCH COL19A1 COL2A1 COL4A2 COL9A2 COPS5 CORIN CPOX CREBBP CST3 CTNNB1 CTSD CTSL CTSS CYP26A1 DAB2 DAND5 DAPK2 DBX2 DCN DIDO1 DLK2 DLL3 DLL4 DNALI1 DONSON DPT DPY30 DUT E2F3 EGFR EGLN1 EIF4G1 ELF3 ELOC ELP2 ENG ERRFI1 ETS1 EVPL FABP5 FAM3D FBXL15 FBXO5 FECH FGA FGF10 FGF18 FGF2 FGF22 FGFR2 FGG FKBP6 FKBPL FN1 FOSL1 FOXI1 FSTL3 FZD1 FZD5 FZD8 G3BP1 GALNT11 GALNT13 GALR1 GAPDHS GATA3 GBP3 GDE1 GJA1 GJA5 GLB1L3 GLRX GMFG GNG11 GNG5 GNG7 GPC3 GPIHBP1 GRK3 GSTA4 GSTK1 GYPA H2AX HDAC1 HERC6 HERPUD1 HIF1A HMGA1 HOXA9 HOXB13 HSPA5 HSPD1 HTRA1 HUWE1 IDH1 IFI16 IFI44L IFITM2 IFNAR1 IGFBP5 IGFBPL1 IPO4 IRF8 IRX3 ITGA4 ITGA9 ITGAL ITGB6 JAK1 JUN JUNB JUND KPNB1 KRT10 LALBA LAMA3 LCN2 LEF1 LEMD3 LGALS2 LGALS3 LGMN LPAR4 LRP2 LY6E LYN MAL MAP3K11 MAPK1 MAPK13 MAPK3 MARCKSL1 MDM2 MET MPO MS4A3 MSLN MT3 MTOR MYH13 MYH9 NDRG1 NDUFS1 NFATC1 NKD2 NKG7 NMT1 NPY1R NR2F2 NSDHL NUCLEOLIN OAS2 OCIAD2 OSMR P4HB PCNA PDIA6 PEX1 PF4 PHLDA3 PIM1 PLAUR PLK1 PLVAP PMF1 PML POLA2 POLR2K POLR3K PPP1CC PRDX6 PSEN2 PSIP1 PSMA2 PSMA4 PTGDS PTH1R PTPN6 PTTG1 RAET1E RAN RBBP4 RBPMS RELN REST RHCG RHEB RICTOR RIDA RIPK1 RXRA S100A10 S100A4 SAMHD1 SAV1 SCN10A SDCCAG8 SEC11A SELENOP SERPINE1 SERPINH1 SFN SHISA2 SHROOM2 SKI SLC16A11 SLC26A3 SLC2A3 SLN SMAD7 SMCP SMS SMURF1 SNRPN SPARCL1 SPRR2G SRD5A1 SRGN STAG2 STAR STAT3 STC1 STMN2 TACC1 TAF10 TFF2 TFF3 TGIF2 TJP1 TKFC TLE4 TNNC1 TNNT3 TOP2A TP53 TPM1 TRH TRIP13 TRPM3 TSPAN8 TSTD1 TTR TUBA1A TUBA4A TUBGCP6 TYROBP UCHL1 UPP1 UTF1 VANGL1 VANGL2 VEGFA VPS26B WDR47 WFDC2 WNT5A WNT5B XBP1 ZC3H3
Column: pnas.2322203121.sd15.xlsx-Sheet1-RCHY1

Genes (370): ABCA8 ABHD16A ACTN1 ACTN4 ACVR1 ADAM17 ADAMTS1 ADAMTS5 ADCY9 ADGRB1 ADIPOR2 ADRA1A ADRB1 AGER AGR2 AIM2 AJAP1 ALAS2 ALCAM ALDH3A2 ALOX5 ALX3 AMD1 ANAPC11 ANAPC2 ANAPC5 ANK3 ANKRD24 ANKRD33 ANKRD6 ANXA13 ANXA6 AP2A1 APOA2 APOE APPL1 AQP5 ARHGAP25 ARHGAP8 ASCL1 ASPG ASS1 ASTN2 ATF3 ATP1A2 ATP2A3 ATP4B ATP5F1E ATP6V0D2 ATP6V1E1 BACE1 BACH2 BCL11A BCL2 BCL2L11 BEND7 BEX2 BEX3 BIRC3 BIRC5 BMPR1B BMPR2 BRD2 BSG C1QB C1QTNF7 C4BPB CACNA2D1 CACYBP CADM1 CAPZA2 CASP3 CCL11 CCL20 CCNB1 CCND1 CCND3 CCR7 CD28 CD46 CD8A CDCP2 CDH10 CDH5 CDK1 CDK6 CDKN1B CDKN2B CEBPA CEP43 CER1 CGN CHCHD10 CLCA1 CLCN5 CLDN17 CLDN4 CLDN7 CLDN8 CLDN9 CLIC6 CLVS1 CNMD COL17A1 COL1A2 COL4A1 COL4A2 COL8A2 COL9A1 COPS5 CORO1C COXFA4 CPN1 CREB3L1 CRIP2 CRYBG2 CRYBG3 CSNK1E CTNND1 CTSC CTSD CUBN CX3CR1 CYCS CYP8B1 DAPK1 DBF4 DCN DCX DCXR DDAH1 DDX18 DDX3X DEFB1 DGKI DKK1 DLK1 DLL4 DLX6 DMRT1 DMRT2 DNAJA1 DNAJB1 DNER DNM1 DPEP2 DSC3 DUSP6 E2F4 EDN1 EED EFCAB10 EGLN1 EIF4G2 ELN ENO3 EOMES F13A1 F5 FABP1 FAM3D FBP1 FGB FGF2 FGF20 FGF23 FGF8 FGFBP3 FKBP8 FN1 FOXI1 FSTL1 FURIN FZD1 FZD7 GATA2 GBP5 GCG GDE1 GJA8 GJB3 GJC3 GLB1L3 GNAS GPAM GPAT4 GPRC5A GRB10 GSTA3 GSTA4 GSTO1 GSX2 GTF2H3 H2AZ1 H2AZ2 H2BC1 HAS2 HCLS1 HDGF HDLBP HELLS HEY1 HIC1 HK2 HMGB3 HOXB1 HOXB8 HSD17B4 HSP90B1 HSPA9 IGF2R IGFBP3 IGFBP7 IL1A IL2RG ILF3 INHBA IRF1 IRF9 ITGA5 ITGAM JAG1 JAK1 JUNB KAT5 KNG1 KPNB1 KRT18 KRT4 KRT7 KRT8 LAMA2 LAMA4 LAMB2 LDHB LEP LGALS3 LGMN LHCGR LRRC23 LSS MACROH2A1 MAD2L1 MAGI2 MAP3K11 MAP3K20 MAPK1 MGARP MIF MIX23 MOG MORF4L2 MPEG1 MTOR MXI1 MYL3 MYO6 NASP NDRG2 NDUFA2 NDUFAF4 NID1 NME4 NOP10 NOP53 NOTCH4 NR2F2 OIP5 OSM P2RY4 PCNA PDE6B PDZK1 PERP PGRMC1 PHLDA3 PIAS3 PIK3CA PLCB4 PLCG1 PLK4 POLA1 PPP1R1B PPP2CA PPP2R5A PPP3R1 PRDX1 PRKAR1B PROX1 PSMA1 PSMA3 PSMA5 PTK2 PTPRCAP PYGB RACK1 RAF1 RB1 RBMS1 RBP4 RIMS2 RNASE4 ROR2 RPN1 RPS27A RPS6 RPS6KB1 RRAGD S100A9 SALL1 SCD SELENBP1 SERPINB9 SERPING1 SFRP1 SLC1A5 SLC25A31 SLC6A15 SMAD2 SMAD6 SMIM14 SNCA SOAT1 SOCS3 SOCS5 SOX11 SOX9 SP1 SPC24 SPINK1 SPTA1 SRD5A2 SRGN SRP14 SRPX SSBP4 STARD7 STAT1 TAGLN3 TAP1 TBK1 TCAP TCEAL9 TFCP2L1 TFF2 TGM4 THBD TJP3 TLX2 TMEFF1 TMEM158 TNFSF10 TNNI3 TNNT2 TP53 TSPAN8 TTK TTR TUBA3C TUBGCP2 TUBGCP3 TXNDC12 UBE2E3 UGDH VCL VEZF1 WFDC2 WNT2 WNT6 XIAP
Column: pnas.2322203121.sd15.xlsx-Sheet1-ZMAT3

Genes (366): ABCF2 ABHD5 ADAM8 ADAMTS13 ADIPOR2 ADORA2A ADORA3 ADRA2A ADRB3 AGL AGT AHSG AKAP6 AKT3 ALB ALDH9A1 ALDOC ALOX15 ALPL AMBP ANAPC1 ANAPC4 ANAPC5 ANAPC7 ANO6 ANTXR1 ANXA3 ANXA4 ANXA7 AP1G1 AP2B1 APBB1IP APOA4 APOC2 AQP5 AR ARHGDIB ARHGEF37 ARL10 ASF1A ASL ASPN ATOH1 ATP1A1 ATP1B1 ATP2B1 ATP5IF1 ATP5MC1 ATP5MC2 ATP6V0D2 ATP6V1A ATP6V1G3 B4GALNT1 B4GALT1 BBS2 BCL11B BCL6 BCL7C BEX1 BLVRB BMPR1A C2 CACNA1C CALD1 CAPZA2 CASQ2 CCN1 CCND2 CCNE1 CD274 CD40 CD7 CDC16 CDC25B CDCA7 CDH1 CDH11 CDK1 CDKN1A CDKN1B CDKN1C CDKN2B CDKN2C CELA1 CEP250 CER1 CFB CHAC1 CHRD CHST11 CILP CKAP5 CKB CLCNKB CLDN20 CLDN6 CLEC18A CLIC6 CLU CNTRL COL12A1 COL4A1 COL4A2 COL9A3 COMP COPE CPSF4L CPT2 CRIPTO CSNK1A1 CSNK1G1 CSRP1 CTDSP2 CTSL CXCL2 CYSTM1 DAPK3 DLX1 DMRT2 DNAJC10 DNASE1L3 DNM2 DOCK2 DPYSL2 DSC3 DTNB DTX1 ECSCR EDN1 EGR1 EIF2AK2 EIF3H EIF4G2 ENO1 EPB41 ERBB4 ERRFI1 ESR1 EXOSC1 EZH2 F2R FABP5 FADD FBN1 FEM1B FGF10 FGF20 FGF22 FGF3 FGFR1 FGG FN1 FOLR1 FOSB FOXD1 FZD1 FZD2 GAP43 GINS1 GJB1 GLI1 GLUL GPC3 GPX1 GPX3 GREM2 GRK2 GSTA3 GSTM1 GSTO1 H2AX H2AZ1 H3-3A H4C9 HBEGF HES1 HIF1AN HK2 HMOX1 HNRNPAB HSD17B1 HSP90AB1 HSPA5 HSPB6 HTRA1 ICAM1 ID2 ID3 IFITM1 IFNGR1 IFT52 IKBKB IL18 IL23A IL33R IL6R IL7 INHBB IRF9 ITGB5 JAG2 JAK3 JARID2 KAT5 KCTD14 KDR KIF2C KIT KMT5A KREMEN2 KRT4 KRTCAP2 LAMA1 LAMB1 LAMB3 LDHB LDHC LEF1 LGALS1 LGALS3 LGMN LPL LRPAP1 LRRC41 M6PR MACROH2A2 MAF MAG MAOB MAP1LC3A MATN1 MCL1 MDGA1 MDK MDM2 ME1 MEIS1 MET MGLL MLYCD MMP13 MMP7 MRPS24 MVD MYBL2 NDUFA2 NDUFS8 NELL2 NFATC2 NME5 NOC4L NOG NPM1 NRIP1 NUP205 NUP35 OASL OVOL1 PAK2 PDCD4 PDGFD PEG3 PGF PGR PGRMC1 PIAS2 PIK3CA PKM PLA2G7 PLAC8 PLEKHJ1 PLOD2 PLVAP PMEPA1 PNPLA8 POLD1 POLR2D POPDC1 PPP2CA PPP2CB PPP3R1 PPP3R2 PRAP1 PRC1 PRDX6 PRKCB PSAP PSCA PSMA2 PSMA4 PSMA6 PTMA PTN PTPN6 PTTG1 PXN RAP1A RARRES2 RIPPLY3 ROPN1L RPS27A RPS6KB1 RUVBL2 S100A1 S100A6 S100G SCARB1 SCG2 SCG5 SDCCAG8 SELENOP SERPINB9 SHH SKI SMAD2 SMAD3 SMURF2 SNCA SOX2 SP1 SPCS1 SPG21 SRD5A3 SRGN SSRP1 STAG1 STAT2 STAT3 STAT5A SUMO1 TAGLN TCF3 TDRP TERF2IP TES TET1 TEX30 TFAP2C TFCP2L1 TINAGL1 TJP2 TLCD4 TM4SF1 TMED3 TNFRSF17 TNNI1 TOMM7 TPI1 TPM2 TRIB3 TSPAN1 TSPAN7 TSPAN8 TUBB2B UBE2C UBE2D1 UBE2K UCHL5 UPK1A VEGFD VIM VTN WFDC2 XIAP ZC3H12A ZYX
Column: pnas.2322203121.sd15.xlsx-Sheet1-IGFBP3

Genes (373): ABCC4 ABHD10 ABHD6 ACAA2 ACSL4 ACTC1 ACTN1 ACTR2 ADAMTS1 ADCY7 ADGRF5 ADIPOR2 ADRA2A ADRB1 AGR2 AIF1 AIRE AKT1 ALX3 ANAPC11 ANAPC7 ANKRD22 ANOS1 ANXA1 ANXA5 ANXA8 AP2A2 APBA1 APEX1 APOA5 APOC1 APOE APOOL APPL1 APPL2 ARG1 ARL1 ARMC2 ARNT ASIP ASPH ASS1 ATF3 ATG4D ATG7 ATP6V0B AXIN1 B4GALNT2 BAMBI BARD1 BCAN BEND6 BEX1 BMP2 BTF3 BTG4 BUB1 BUB1B BUB3 C1QA CACNA1G CAMK2B CAPN6 CASP1 CBFB CCNC CCR10 CD24 CD300C CDC25C CDH1 CDH12 CDKN2A CDKN2D CEP43 CFC1 CFLAR CHIC1 CHRDL1 CILP2 CLDN11 CLDN18 CLDN3 CLDN4 CLDN7 CLIC6 CLTC COCH COL11A2 COL4A2 COL4A3 CORO1A COX8C CPE CPT1A CRABP1 CREBBP CREG1 CRIPTO3 CRTAM CSNK1D CTF1 CTSC CTSG CTSH CYP4A11 CYP7B1 CYTL1 DCC DCN DCP1A DCTN3 DCXR DDX25 DEK DLK1 DLL1 DLX2 DNAH5 DNAJB1 DND1 DNMT3A DNMT3L DOCK8 DSP DTX2 DUT DVL1 ECSCR EDIL3 EDRF1 EID2 EID3 EIF1AX EIF2AK2 EIF3H EIF4EBP1 ELF1 EN1 ENTPD1 EPHX1 ERCC3 ETV5 EXOSC5 EYS F11R F12 F7 FABP3 FADS1 FCER1G FGA FGF10 FGF22 FGF23 FGF4 FGF9 FGFR1 FGFR2 FHL2 FKBP2 FLNB FN1 FOXA2 FOXJ1 FST FSTL1 FSTL3 FXYD3 FZD4 GALNT11 GAMT GATA2 GATA4 GATAD2A GCLM GIMAP4 GINS4 GJB2 GJD4 GLB1L3 GLUL GM2A GNG11 GNG5 GPCPD1 GPRC5A GRID2 GRK3 GSK3A GSK3B GSN GSPT1 GYPA GYPE H2AZ2 H2BC3 HAS2 HES5 HK2 HMGB1 HNF1B HNRNPDL HSPB8 HTR1D ICA1 IER3 IFI35 IFT20 IGF1R IGFBP3 IGFBP5 IL13RA2 IL18R1 IL1B IL6 IRF8 IRS1 ITGA3 ITGA4 ITGB1 ITGB2 ITGB8 JAK1 KCNE1 KDR KLHL13 KRT4 KRT5 LAMA5 LAMB3 LCP1 LDHB LDLR LGALS3 LGI1 LHX1 LIMA1 LRFN5 LRP6 MAD2L1 MAFF MAPK1 MAPK8 MBTPS2 MELK MIA MKNK1 MLF1 MLPH MLST8 MMP2 MYBL2 MYC MYH11 MYH14 MYH6 MYL12A MYOZ1 NCOR2 NCR1 NCSTN NDC80 NHP2 NID1 NKD1 NKX3-1 NMT2 NNAT NPC2 NQO1 OAZ2 ORC1 P4HB PAICS PCBD1 PCK1 PDCD1LG2 PELI1 PEX11A PFDN5 PGLYRP1 PGRMC1 PHLDA1 PHOX2A PHYH PIAS1 PIAS4 PIGQ PIGR PIN1 PLAC1 PLET1 PLLP POLD2 PPIB PPP1CA PPP2CA PPP2R1A PPP3CC PPT1 PRKAR2B PRRT1 PSCA PSMA1 PSMA3 PSMA5 PSMA7 PSME2 RACGAP1 RAP1B RBMS1 RBPJ RBPMS RET RPS27A RSAD2 SDHB SERPINB9 SETDB1 SFN SGO1 SKI SKP2 SLC11A2 SLC12A2 SLC39A8 SMAD2 SMAD3 SMAD4 SMARCD3 SMS SON SOX2 SPARC SPTSSB SRC STAT3 STMN1 TAF1 TCEAL8 TCEAL9 TESMIN TFCP2L1 TFRC TGFB1 TGFBI THBS4 THY1 TINF2 TKT TMED3 TMEM184A TMEM52B TMEM8B TMOD2 TMT1A TNFRSF21 TNS1 TP53 TPM2 TUBGCP2 TYK2 UBC ULK1 UQCRFS1 UTF1 VAT1L VCAM1 VEGFC WNT4 ZBP1 ZWINT
Column: pnas.2322203121.sd15.xlsx-Sheet1-RRM2B

Genes (372): ABLIM1 ACAN ACER2 ADH5 ADM ADRA2B ADRB3 AFP AIMP1 AKR1E2 AKT1S1 ALAS1 ALAS2 ALCAM ALDH1A1 AMH ANAPC11 ANAPC5 ANXA1 ANXA2 ANXA6 ANXA9 AP3S1 APBB2 APC2 APOD APP AQP1 AQP5 ARHGAP36 ARPC1B ARRDC4 ASB11 ASB4 ASCL1 ASL ASNS ATM ATP1B1 ATP2B2 ATP4A ATP5F1A ATP6V1C2 ATP6V1G3 BAAT BARX2 BASP1 BCAR1 BCKDHA BCL2 BCS1L BEX1 BEX4 BFSP2 BMP4 BPGM BUB1B C1QTNF4 C4A CALML4 CBX1 CBX4 CCDC171 CCN2 CCND1 CCND2 CD248 CDH1 CDH13 CDKN1A CDKN2B CDS1 CEBPG CEP250 CFAP126 CFC1B CFI CHST4 CLCN5 CLDN18 CLDN5 CLGN CLU CNTRL COCH COL4A3 COL4A4 COX7A2 CRB2 CRIP1 CRMP1 CRYAB CSF1R CSNK1G1 CST8 CTSC CTSS CTSW CYB5A CYBA CYP4B1 DBF4 DCDC2 DCXR DDB2 DDIT3 DDX21 DECR1 DEFB1 DFFA DIABLO DKC1 DLC1 DLK1 DLK2 DNAAF10 DOP1B DPEP1 DSTN DTX3 EGFL7 EGLN3 EGR1 EIF1 EIF3D EIF3F ELMOD1 EP300 ESPN ESR2 ETFB ETV5 EZH2 F11R FABP3 FAM167A FAM174B FAM25C FAM3C FAM3D FEM1B FGB FGF23 FGF3 FGF5 FKBP1A FOXI1 FZD1 FZD5 FZD7 GADD45A GAS2 GATA6 GCH1 GCK GDE1 GDPD3 GJA1 GJB3 GLB1L3 GLDC GNG13 GPX1 GPX3 GRB2 GRPEL1 GSDMA GSK3B GSTA4 GUCY2F GYPC H2AC13 H2AZ1 HAT1 HBEGF HELLS HGF HIF1AN HIF3A HMGB2 HMGB3 HMOX2 HNRNPA3 HOMER2 HOXB2 HOXB6 HSP90AA1 HSPB8 ICAM1 ID1 IER2 IER5 IFI35 IFI44 IFIT2 IFITM2 IFNB1 IFNG IGF1R IL13RA1 IL1B IL2RB INSL3 INSYN2B IRF1 ITGA11 ITGA2B ITGA9 ITGB1BP1 ITGB2 ITM2A KCNJ15 KDR KIF11 KIT KLF1 KREMEN1 KRT15 KRT5 KRT7 KRT8 KRTCAP2 LDHA LEF1 LMO1 LMO2 LOXL2 LRRC26 LY6E MAFF MAP2K3 MAP2K7 MAP4K4 MAPKAP1 MAST3 MDK ME1 MEIG1 MIF MPHOSPH8 MPZL2 MVP MXI1 MYB MYH7 MYO6 MYOM1 MYOT MYRF NASP NEDD1 NEFH NFAT5 NFKB2 NFYB NKD1 NKX3-1 NLK NNT NOG NOTCH3 NPM1 NPPA NR1I4 NR3C1 NUP210 ORC2 P4HB PDIA3 PEG3 PFKM PHGR1 PHYHIPL PI4K2A PIAS3 PLAU PLK1 PMF1 PNPLA2 POLE POLR3H POU5F1 PPP1CB PPP2R1B PPP3R1 PREX1 PRKCA PRM2 PRRX2 PSMA2 PSMA4 PSMA6 PSMB1 PTPRM RAMP1 RASGRP2 RBCK1 RDX RERE RETSAT RHEB RHOA RNF152 RPL39L RPS6KB1 RRAS2 RRBP1 SERPINA6 SERPINE1 SFRP1 SFTA2 SKA1 SKI SKIL SLC11A1 SLC12A2 SLC27A5 SLC2A2 SLC34A1 SLC39A8 SLC7A10 SLIT1 SMAD3 SMAD4 SMAD7 SNAI1 SOCS1 SPARC SPCS2 SPINK2 SPINK5 SPINT2 SPTAN1 SQSTM1 SRC SRM SRSF3 STAM STAT1 STAT5B STMN1 SUMO2 TACSTD2 TAF12 TERF2IP TFAP2C TFCP2L1 TGFB1 TGFBR1 TGFBRAP1 THY1 TLN2 TM7SF2 TMEM213 TPM2 TPSG1 TRIP13 TSPAN6 TTR TXN UBE2D1 UBE2D3 UQCRFS1 UTF1 VCAN VCL VEGFA VTN YWHAB ZBTB10 ZFP42 ZMAT3
Column: pnas.2322203121.sd15.xlsx-Sheet1-BAI1

Genes (368): ABCG2 ACAA2 ACIN1 ACOX1 ADGRL2 ADM2 ADORA2A ADRA2C AFAP1L1 AFP AKAP13 AKT1 AKT2 AKT3 ALDH1A1 ALDH1A3 ALDOC ALOX15 ANAPC7 ANGPT1 ANP32A ANXA10 AOC1 APC2 APEX1 APOA1 APOE APP AQP2 AQP5 ARFGAP1 ARHGEF3 ARHGEF6 ARNT ASCL2 ATF3 ATM ATP2A1 ATP2C2 ATP5PO ATP6AP2 ATP6V1G3 ATXN7L3B AVIL B4GALT6 BAD BARD1 BCKDHB BCL2 BDH1 BET1 BMP2 BNIP3L BRAF BRINP1 C1QA C1QBP C1R C8G CA12 CALML4 CAPNS2 CBL CCP110 CD160 CD3G CD44 CD81 CD9 CDC25A CDH15 CDH16 CDH6 CDK6 CDK8 CDKN1A CDKN2C CDO1 CEBPA CEP250 CEP43 CHCHD1 CHUK CIDEA CITED2 CKS1B CLDN4 CLDN6 CLMP CLU COCH COL12A1 COL1A2 COL4A4 COL4A5 COL4A6 COL5A2 COLQ COPS9 CPED1 CREBBP CRIP2 CRLF1 CRYAB CSE1L CSNK1D CSNK2A1 CTDSPL2 CTLA4 CTNNB1 CTSL CTSZ CXCL10 CYCS CYP11A1 CYP7B1 DAB2 DCTN3 DDB2 DDX39B DEPDC7 DERL3 DFFB DIABLO DLL1 DNA2 DPPA3 DPYSL2 DTX3L EBP ECH1 EDIL3 EDN3 EFHD2 EGLN1 EGR3 EIF3E EIF4A1 ELOC EN1 EOGT EOMES EPB42 ERBB2 EXT1 FABP3 FAM3C FAM3D FBXW7 FCHSD1 FGA FGF10 FGF3 FGF4 FGF6 FKBP1A FLI1 FN1 FOXC1 FOXI1 FST FZD2 FZD6 GABRP GATA3 GDF2 GDF3 GJA3 GJB5 GLIPR1 GLUL GNG2 GRAMD2B GSTM4 GSTP1 H2AC4 H2AJ H4C1 HAO2 HHEX HHIP HMGCR HMGN1 HMGN2 HNRNPA1 HPGD HSPE1 IAPP IBSP ICAM1 ID2 IDH1 IER5 IFI44L IFIT2 IFITM3 IGFBP2 IGFBP3 IKBIP IL5 INMT IRF8 IRS4 ISYNA1 ITGA2B ITGA6 ITGAL ITGB4 ITPR2 JAG1 JUNB KBTBD12 KLRK1 KRT17 KRT19 LAMB1 LEF1 LGALS7 LGMN LHFPL3 LIG1 LITAF LRRC26 LXN MAF MAFB MAML2 MAPK13 MAPRE1 MEN1 MIA MKRN1 MLIP MMP15 MMP2 MSLN MT-ND2 MT3 MYC MYD88 MYH1 MYH6 MYL12A MYL4 MYLK NID1 NME1 NOTCH4 NPM1 NR0B1 NR1I4 NR4A1 NRN1 NUP188 NUP214 NUSAP1 OAS3 OAT ODAD2 OIT3 P4HA2 P4HB PA2G4 PABPC1 PARD6A PCMT1 PCOLCE PCSK9 PGBD1 PGBD5 PHOX2A PIAS1 PLA2G7 PLAC8 PLCB3 PLOD3 PLS3 PODXL POF1B POLE2 POLR1C POLR3C POU5F1 PPP2CA PPP2R5A PRDX2 PRKACA PRKCB PRRX2 PRSS35 PRTG PSAP PSMA1 PSMA3 PSMA5 PSMA7 PSMA8 PSMB2 PTN RAB15 RANBP1 RBL1 RBP2 ROCK1 RPS26 SCAND1 SELENOP SERPING1 SFRP1 SFTPD SHROOM2 SIVA1 SKI SLC12A2 SLC25A37 SLC25A4 SLC27A2 SLC2A1 SLC2A3 SLC6A3 SMAD4 SMAD7 SNRPN SOCS3 SOD2 SP5 SPHK1 SPRY4 SRGN STAP1 STMN1 SYCE2 TAFA4 TAL1 TCP11 TFAP2C TFCP2L1 TGFBR2 TGIF1 THY1 TLE1 TLN1 TLN2 TLR2 TMED6 TMEM45A TMEM97 TMOD2 TMSB4X TNC TNFAIP2 TPBG TREM2 TSHB TUBB UBA6 UBE2E1 VEZF1 VHL WFDC2 WNT5A WNT5B WWP1 WWP2 XBP1 XPO1 YWHAG YWHAH
Column: pnas.2322203121.sd15.xlsx-Sheet1-TRP73

Genes (371): ABCA9 ABO ACADM ACAT2 ACD ACKR3 ACKR5 ACTN1 ACTR8 ADRA2A ADRB2 AFP AGRN AHSG AKT3 ALAS2 ALDH1L1 ALDOA ALOX5 ALOX5AP ALX3 ANAPC11 ANXA1 AP2M1 APOB APOH APP APRT AQP6 ARAP3 ARF3 ARL4C ASCL1 ASH2L ASTN1 ATCAY ATF7 ATP5MC3 ATP6AP2 ATP6V1A ATP6V1G3 ATXN7L1 BACE2 BAK1 BAX BBS2 BDKRB2 BEX1 BEX4 BLCAP BLK BRD3 C1QB C1QTNF3 C2 C3 CACNA1E CASP3 CBFB CBLN2 CBX1 CCDC86 CCN1 CCND1 CCT6A CD5L CD86 CDC23 CDH18 CDK4 CDK6 CDKN1B CDKN2D CEP250 CFAP126 CHCHD10 CHN2 CKS2 CLASP1 CLCN3 CLDN10 CLDN18 CLDN7 CLDN8 CLEC6A CLU CNTN1 COL13A1 COL1A1 COL2A1 COL4A1 COL8A1 COMP COXFA4 CPM CPOX CPT1A CRABP2 CREB3 CRK CSNK1D CSNK1E CSNK2B CSRNP1 CSRP3 CTBP1 CTHRC1 CTSD CTSW CTTN CUL1 CUL2 CXXC4 CYP27A1 CYP2C18 DDO DKK1 DLL4 DMRT2 DPYSL3 DTX4 DUSP3 DUSP6 DVL2 DYNLRB2 E2F3 EBP ECI1 ECM1 EEF2 EEF2K EGR3 EHD4 EI24 EIF1AX EIF4A2 EIF4E EIF4G1 ELL2 ENTREP1 EPAS1 EPHB2 EPHB4 ERBB2 F3 FABP3 FADD FAM184B FAM32A FBL FBN1 FDXR FEM1B FEN1 FGF4 FGF5 FGF7 FHL2 FKBP5 FNDC1 FOLR1 FOXA1 FOXO4 FSCN1 FST FSTL3 FUT9 FYRD1 FZD7 G0S2 GATA2 GDF5 GJA1 GJA4 GJC2 GLYAT GNL3 GPRC5C GREM1 GSTA4 H2AX HAPLN1 HAS1 HBEGF HDGFL3 HDLBP HECW2 HEPACAM2 HES7 HEY2 HIF1A HMCN1 HNRNPA3 HOXB9 HS3ST1 ID2 IER2 IFITM1 IFITM2 IFNG IFNGR2 IFRD1 IGFBP1 IGFBP2 IKBKB IKBKE IL1R1 IL22 INKA1 INS ITGA11 ITGA4 ITGAV ITGAX ITGB3 ITM2B JAG2 JUND KCNJ1 KCNN4 KLF5 KRT12 KRT19 LAMA3 LDHA LEF1 LGALS1 LGALS2 LIMD2 LIN54 LRP2 LRP5 LRPAP1 M1AP MAD2L1 MANF MAPK13 MARCKS MARCKSL1 MCM7 MEN1 MEST MLLT11 MORF4L2 MSMO1 MSN MT3 MUC20 MYBPH MYC MYH7 MYO16 NALCN NAPSA NECTIN3 NFIL3 NKX2-3 NOTCH1 NOTCH4 NPM1 NRCAM NREP NUMA1 OAT ONECUT2 OST4 P4HA1 PABPC1 PDE6A PDGFB PDPN PENK PEX13 PGA5 PHLDA1 PI4KB PIAS2 PLAC8 PLCB4 PLG PLPP3 PLTP PMEPA1 POU5F1 PPA1 PPP2R5B PPP3R1 PRDX4 PRDX5 PRF1 PRTG PSEN1 PSMA2 PSMA4 PSMA6 PSMB1 PSMB3 PSME2 PTCH1 PTGS2 PTK2 PTK2B PTPN11 PWP2 RAB39B RABEP2 RAC1 RAP1A RASGRP3 RASL11A RETN RFLNB RGS5 RIGI RPL17 RPS26 S100A11 S100A6 SAT1 SATB1 SCG5 SCGB1A1 SELL SERPINB9 SGMS1 SIPA1L1 SLC16A11 SLC25A10 SLC39A8 SLC4A1 SLC6A4 SMAD1 SMAD4 SNRPF SPC24 SPCS3 SPINT2 SPTSSB SRSF3 STMN1 STMN4 SUB1 SUPT7L SUSD2 TAP1 TBPL1 TCF20 TEAD4 TEKT1 TFCP2L1 TGFBI TIMP2 TIMP3 TLE5 TMEM14C TNFSF10 TP53 TSPO2 TTYH1 TUBGCP5 UBE2C UBE2L6 UPK1B VIM VWF WARS1 WASF2 WFS1 WNT6 WRAP53 XPC
Column: pnas.2322203121.sd15.xlsx-Sheet1-SERPINB5

Genes (361): AARD ABL1 ACAN ACER1 ACSL4 ACTL6A ADAMTS5 ADCY5 ADH1A ADM ADRA2B AHNAK2 AK1 ALK ALOX15 ALX4 ANXA1 AP2S1 APC APLP2 ARF4 ARHGDIB ARHGEF16 ARL3 ARMC5 ARRB2 ASCL2 ATIC ATP6AP2 ATP6V1A ATP6V1C2 ATP7B BACH2 BAD BAX BCAR1 BCAS2 BEST3 BEX1 BEX3 BIK BIRC3 BLVRB BNIP3 BOLA3 BTBD17 BZW2 C1QA C1QC CACNB1 CAMK1 CAMK2B CARD14 CAV1 CBS CCL2 CCN2 CCND1 CCNH CCR4 CD4 CD40LG CD52 CD63 CD69 CD83 CDC16 CDKN1B CDKN1C CDKN2A CFLAR CIMAP1B CITED1 CKAP4 CKB CLCN5 CLDN22 CLDN5 CLEC3B CLTRN CNTNAP3 COCH COL1A2 COL2A1 COL4A1 COL5A1 COLEC12 COX17 COX7C CPN1 CREBBP CRELD1 CRYBB1 CSK CSNK1A1 CSRP1 CST8 CTBP1 CTBP2 CTNNA1 CTSB CTXN1 CXADR DAB2 DACT2 DAND5 DCBLD2 DCTN1 DCTN3 DHFR DLK1 DLX1 DNA2 DPEP1 DRAM1 DSG2 DTNA DVL1 EEF1G EGLN1 EHF EIF4A1 EIF4E EIF4EBP1 EIF6 ELAVL3 ELOVL5 ENG ENO3 ERMAP F9 FBL FBLN5 FBN1 FCER1G FGF5 FGF6 FGF8 FMO5 FOLH1 FOXI1 FXYD1 FXYD3 FZD6 GABRA3 GALE GAP43 GATA3 GC GDPD5 GJA5 GJD2 GKN1 GLI3 GPC3 GPX2 GPX3 GREM2 GRN GSTA4 GUSB H2AZ1 HADH HAO2 HELLS HEY2 HMGA2 HNRNPAB HOXB13 HRAS HSP90AA1 HSPA1B HSPA2 HSPA5 HTRA1 IFNGR1 IGFBP5 IGFBP7 IGSF1 IL10 IL10RB IL13 IL1R1 INSIG1 IRF1 IRF9 ITGA6 ITGAM ITGB1 ITGB3BP ITM2B ITPKA JAG1 JAK1 KIF2C KIT KLF1 KLF6 KRT14 KRT15 KRT18 KRT7 KRT8 LAMP1 LDHB LGALS1 LIF LITAF LMO4 LRIG1 LRRC26 LSM6 LTC4S LY6S MAEL MAL MAPK1 MBNL3 MCM2 MED31 MGARP MIXL1 MME MMP7 MT-ND1 MT-ND4 MYC MYH15 MYH7 NAA20 NCOR2 NDUFS7 NECTIN2 NEDD1 NIPAL1 NOTCH1 NQO1 NR1D2 NR2F1 NR4A3 NRP2 NUP62 ONECUT1 P4HA2 PAPOLB PATJ PAX1 PCNA PDPK1 PDX1 PEBP1 PERP PEX14 PEX26 PGF PGK1 PGRMC1 PHLDA2 PIK3CA PKM PLAUR PLCG2 PLD2 PLK1 PLOD2 POLR3G POU5F1 PPP2R5D PRDX3 PRIM1 PRSS12 PSEN2 PSENEN PSIP1 PSMA3 PSMA5 PSMA7 PSMB2 PSMB4 PTMA PTS PXN RAC2 RAP1B RBBP7 RBM4 RBP1 RCAN1 RCC1 REST RHCE RHOJ RIPK1 RNASE4 RNASEH2A S100A1 S100A11 S100A16 SCD SEC11C SELENOS SENP2 SERPINA5 SERPINC1 SERPINE1 SERPINH1 SFRP5 SINHCAF SIVA1 SLC12A2 SLC25A37 SMAD4 SMAD6 SMO SMURF1 SNCA SNRPG SOCS2 SOS1 SPARC SPI1 SPP2 SPTBN1 SRGN SRPRB STMP1 SULT1C2 SYNE2 TAF9 TAGLN2 TBX1 TCF21 TCN1 TERF1 TESC TGM1 THOC7 THRSP TLE3 TMEM107 TMEM201 TMEM238L TNF TNFRSF12A TPM1 TPM2 TPM4 TRIM9 TSC1 TSC2 TSPAN1 TSPAN8 TUBB4A UBE2D1 UNC45A USP44 VSIG1 VSIG10 WDR43 ZFHX3 ZIC5
Column: pnas.2322203121.sd15.xlsx-Sheet1-RPRM

Genes (363): ABCC8 ACLY ACTG2 ADAMTS12 ADAMTS9 ADGRL1 ADRA2C AGXT AIF1 AK3 AKAP12 AKT1 AKT1S1 AKT2 ALDH1A3 ALDH1L2 ALX3 AMBP ANXA2 AOAH AP1S1 AP1S3 APBB1IP APOA2 APOA4 APOM APRT ARHGEF5 ARID3B ARIH1 ARL4D ART3 ASTN1 ATF3 ATP1A1 ATP5F1A ATP5MK ATP6V1A ATRN BAAT BCAT1 BCL2 BCL2L14 BDH1 BEX1 BEX2 BIK BIRC3 BMP2 BMP7 BMP8B BRAF BUB3 C1QL1 CACHD1 CAD CADM3 CALM1 CANX CASP1 CCDC134 CCDC177 CCDC30 CCN1 CCNA2 CCND2 CCNE1 CCR3 CD34 CDC20 CDH17 CDX4 CEBPA CENPI CFAP99 CGNL1 CHCHD10 CLCF1 CLDN14 CLDN16 CLTC CLU COCH COL23A1 COL4A2 COL7A1 COPS9 COX6B2 CRELD2 CRHR1 CRIPTO CRTAC1 CSNK1D CTNNB1 CTSO CUL1 CXCL10 CYB5A CYP11A1 DAND5 DCBLD1 DDIT4 DDX60 DKK1 DLX2 DMBX1 DMRT2 DNAJB9 DNAJC10 DPYSL2 DSG3 DUSP6 DVL2 DYNC1H1 DYRK1A E2F3 EEF1B2 EFHD2 EIF1AX EIF2S2 EIF4A1 EIF4EBP1 EIF4G1 EIF5A ELL2 EMB EMID1 ENTPD3 EPCAM ERLN F2RL1 FABP1 FABP3 FAM107B FAM3D FBP1 FBXO17 FGF6 FGF7 FGF9 FHL2 FOXI1 FOXO4 FSTL4 FZD5 FZD8 GALNT14 GALNT4 GHRL GJA1 GJA10 GJA8 GJB6 GLIPR1 GLRX GLRX5 GPR34 GRB10 GRB2 GRM1 GSTA4 HBP1 HDLBP HERC1 HERPUD1 HES1 HES6 HEY1 HJV HS3ST1 HSP90B1 HSPB1 HSPD1 HTRA3 ICAM1 ICAM4 IDH1 IFNGR2 IFT20 IGF1 IGF2 IKZF2 IL13RA2 IL1A IL2 IL6 INMT IRF1 IRF2 IRF8 ITGA2 ITGB8 IVL JUNB KCNJ8 KDM4B KIF2C KPNA2 KPNB1 KRT17 KRT19 KRT4 LAMP3 LCK LEF1 LEMD3 LFNG LGALS7 LHFPL6 LMO2 LRRC58 LUM LYPD2 MAL MAML1 MAOB MAP2K2 MCM4 MEIS1 MEIS2 MGST1 MGST3 MKI67 MME MRPL12 MT-ND4 MUC13 MYH8 MYL7 NAP1L3 NGLY1 NHERF1 NKD2 NLK NMNAT2 NOTCH1 NR5A1 NRP1 OAZ3 OC90 ODC1 OLFM1 OSR1 P4HA1 P4HA2 P4HB PAOX PARVG PCDHB1 PDE11A PDE6G PDGFRB PDLIM1 PEG3 PFKFB1 PGAM1 PGAP2 PGLYRP1 PIGR PIM2 PLK4 PMVK POLR1D POLR2I POLR3B PPP1R15A PPP2CA PPP2R5E PRDX5 PRIM2 PRKCI PRSS12 PSENEN PSMA1 PSMA4 PSMA6 PSMB1 PSMB3 PSMB5 PSMB8 PSME1 PTGDS PTGR1 PTPN2 PTPRA PTPRJ QSOX1 RABEPK RACK1 RAD51AP1 RAP1A RBBP7 RBL1 RET RHAG RHOJ RIPK1 ROCK1 RPL13 RPS27A RPTOR RSPO1 S100A13 SALL2 SCIN SCP2 SCRG1 SDC1 SELENOH SELPLG SERPINE1 SERPINE2 SERPINF2 SESN3 SFMBT2 SGK1 SGO1 SHC1 SHH SLC25A4 SLC38A5 SLC39A8 SLC5A5 SMAD5 SP3 SPATA33 SPRR2F SSBP1 SSX2IP STAB2 STAP1 SYNE1 TAF7L TBP TERF2 TFCP2L1 TGFBR2 TLE3 TMEM258 TOMM7 TP53 TPPP3 TSC22D1 TSHR TUBA4A TUBB4B TUBGCP5 UBB UBE2D3 UBE2E3 UBE2L6 UBE2N UCHL1 UHRF1 UPK2 UQCRB VEGFA VSIG1 WDR77 WNT5A YWHAQ ZCCHC3 ZIC1
Column: pnas.2322203121.sd15.xlsx-Sheet1-PPM1D

Paper: PMC11252802 (part 2 of 16)
